Paper: PMC11688627
Source: Rummagene, which extracts columns of genes from supplementary tables. Genes are given as human symbols even where the study used another organism, and not in the table's order.

Column: RESP-30-25-s013.docx-4-Healthy_hBEC_Ionocyte_gene_signature_top_100_by_p_value
Genes (98): SCIN, GABRB2, MT-CO3, DMRT2, LTBP2, GNAS, CD24, HSD11B2, TFCP2L1, FAT3, SLC29A1, MT-CO1, EFHD1, HEPACAM2, SLC25A5, FOXI1, MT-CO2, TMPRSS11E, STAP1, POSTN, KRT18, ATP6V1C2, ADGRF5, RCAN2, MARCHF10, KCNMA1, RASSF6, FOXP1, GPRC5B, RAMP2, ATP6V0D2, B2M, MFSD6L, IMPA2, FAM3B, PHLDA1, BSND, APLP2, ATP1A1, ITPR2, PLCG2, H3-3B, FAM43A, ESRRG, PLCB4, SULT1C2, NGFR, SDC2, HES6, GOLM1, SCNN1B, ANXA4, ATP6V0A4, CLNK, TPD52, CLCNKA, AMACR, ATP6V1F, PDE1C, CDA, TMEM61, BCL2, CALM2, ATP6V1A, CFTR, TBC1D4, NCKAP5, RALA, CLCNKB, CD9, RARRES2, SLC14A1, AKR1B1, BAALC, TFF3, C11orf16, NCALD, CRACR2A, NEURL1, HILPDA, KIT, MTSS1, ANK2, ASCL3, CORO7, TBC1D1, ATP2A3, ST14, DGKI, C12orf75, CBR3, IQGAP2, KRT8, MT-CYB, ATP6V0B, SLC35F3, CEL, MT-ATP6

Column: RESP-30-25-s013.docx-4-Eosinophilic_asthma_hBEC_Ionocyte_gene_signature_top_100_by_p_value
Genes (98): ATP2A3, PTGER3, NCAM1, ATP6V0B, C11orf16, PROX1, B2M, JAM3, SULT1C2, ID3, RASSF6, FAT3, KIT, ATP6V1C2, MT-CO1, NGFR, FAM3B, SCNN1B, ANK2, SCUBE2, GABRB2, NRIP3, CEL, ATP6V1A, RCAN2, NEURL1, C12orf75, CORO7, CSGALNACT1, SEC11C, PLCB4, CDA, TMPRSS11E, AKR1B1, SLC25A5, MT-CO2, CLCNKA, PACRG, LTBP2, IMPA2, HSD11B2, SNTB1, TPX2, KCNMA1, ATP6V0D2, TMEM171, SHISA8, DDX4, TPD52, MFSD6L, SDC2, OTULINL, ATP6V1F, NCALD, CLCNKB, PDE1C, STAP1, AMACR, FOXI1, CFTR, ADGRF5, SLC14A1, BSND, TFCP2L1, POSTN, FOXP1, ATP1A1, HEPACAM2, SCN9A, RERG, KRT8, TBC1D4, ASCL3, SCIN, RAMP2, GOLM1, SLC29A1, ATP7A, TMEM61, CCDC28B, APLP2, SCG2, DGKI, ID4, ATP6V1G3, DMRT2, KCNH1, CLNK, EFHD1, ADCY5, MARCHF10, PLCL1, MT-ATP6, ATP6V0A4, FAM131C, SLC35F3, CD9, IQGAP2

Column: RESP-30-25-s013.docx-4-Healthy_hTEC_Ionocyte_gene_signature_top_100_by_p_value
Genes (98): ATP6V1G3, FAM174B, HCK, SYT17, NRIP3, MGAT4A, NREP, ATP2A3, JAM3, FAM117A, DMRT2, IQGAP2, EPCAM, QPCT, NCALD, KRT18, MXD4, FGFR1, ASNS, FOXI1, CRYM, CLNK, ZBTB10, LPGAT1, CFTR, DNAJC12, ESRRG, ATP6V0B, CORO7, TMEM51, AZGP1, ADGRF5, C11orf16, ARNT2, PLCG2, FARP1, BPIFA2, CCDC110, IGF1, PROX1, NTHL1, PBXIP1, TBC1D1, TFF3, ABCA3, FOXP1, ZNF704, NAV1, DGKI, ARRB1, NOS2, CELSR3, PACRG, GPRC5B, AKR1B1, GPSM3, DUSP10, FAT3, ASCL3, FAIM2, CLCNKA, TMPRSS11E, RARRES2, HEPACAM2, ZG16B, PDE1C, PDE11A, DPYSL3, NEURL1, SEMA3C, MUC5AC, SULT1C2, PTPRJ, KIT, NGFR, FAM43A, GABRB2, SPOCK1, MARCKSL1, PLCL1, MARCHF10, PHLDA1, HES6, ITIH5, MCF2L, CACNA1A, C2CD4A, CLCNKB, SLC35F3, SNTB1, CDA, PXDN, QSOX1, B4GALNT2, MAN1C1, ANKRD33B, ENC1, ATP7A
